Gene lists read by software from the paper's tables and supplementary files (Rummagene). Names were converted to human gene symbols, whatever the organism studied; row order is not kept.

Genes (1424): AAK1 ABCA7 ABCC10 ABHD12 ABHD17A ABHD17B ABI1 ABLIM1 ABR ABTB3 ACAA1 ACAA2 ACAP2 ACBD3 ACLY ACSL5 ACTB ACTL6A ACTR10 ACTR3 ADAM15 ADAR ADD3 ADNP ADPGK ADRB2 ADRM1 ADSL ADSS2 AEN AFTPH AGFG1 AGPS AHCYL1 AK2 AK3 AKAP1 AKAP11 AKAP13 AKAP8L AKIRIN2 AKR1B1 ALDH2 ALG3 AMD1 AMFR ANAPC7 ANGEL1 ANKRD13D ANKRD39 ANKRD44 ANKZF1 ANP32B ANXA11 ANXA7 AP1G2 AP1S2 AP3M1 APAF1 APBA3 APBB1IP APBB3 API5 APOBEC3G APOBEC3H APOL2 APPL1 ARAF ARB2A ARCN1 ARF1 ARF6 ARFGAP2 ARFGEF1 ARGLU1 ARHGAP15 ARHGAP25 ARHGAP30 ARHGAP9 ARID4B ARID5B ARIH2 ARL6IP5 ARL8B ARMC8 ASCC2 ASCC3 ASNSD1 ASXL1 ASXL2 ATAD1 ATAD2B ATF4 ATG16L1 ATG16L2 ATM ATOX1 ATP10D ATP11B ATP13A1 ATP1A1 ATP2B1 ATP2B4 ATP5F1A ATP5F1C ATP5IF1 ATP5MC2 ATP5PB ATP5PF ATP6AP1 ATP6V0C ATP6V0D1 ATP6V0E1 ATP6V0E2 ATP6V1D ATP6V1E1 ATP6V1F ATP6V1G1 ATRX ATXN2 AZIN1 BACC1 BAG6 BAX BAZ1A BCAS2 BCKDHA BCL2L1 BCL7B BCL7C BIN2 BIRC2 BMS1 BPTF BRD10 BRD2 BRD7 BRD8 BRD9 BRMS1 BRWD1 BST2 BTF3 BTG1 BUB3 BUD23 BZW1 C11orf58 C19orf53 C9orf78 CALM1 CALM2 CALM3 CALU CAND1 CANX CAP1 CAPRIN1 CAPZA2 CAPZB CARD11 CARD19 CARS1 CASC3 CASP8 CASP9 CAST CAT CBFB CBX4 CCDC85B CCDC88B CCL3L1 CCM2 CCND2 CCND3 CCNDBP1 CCNG1 CCNL1 CCNT2 CCNY CCPG1 CCT8 CD151 CD27 CD2BP2 CD37 CD3G CD44 CD47 CD52 CD53 CD58 CD74 CD81 CD84 CD99L2 CDAN1 CDC23 CDC37 CDC5L CDK13 CDK5RAP2 CDK5RAP3 CDKN2D CENATAC CEPT1 CERK CGGBP1 CHD4 CHD8 CHFR CHMP2A CHTF8 CHURC1 CIAO2A CIAO2B CIB1 CIRBP CITED2 CLDND1 CLEC2D CLIC1 CLINT1 CLK1 CLK2 CLK3 CLN3 CLNS1A CLPP CLTB CMTM6 CMTR1 CNBP CNOT1 CNOT10 CNOT8 COASY COG3 COG5 COMMD5 COMMD7 COMT COP1 COPB1 COPB2 COPS4 COPS6 COPS7A COPS7B COPS8 COQ6 CORO1B CORO1C COTL1 COX5B COX6B1 CPD CPNE1 CPNE3 CPSF4 CPSF6 CREB1 CRELD1 CRK CRKL CRLF3 CRTC3 CSDE1 CSE1L CSGALNACT2 CSNK1A1 CSNK1G1 CSNK1G2 CSRNP1 CTBP1 CTC1 CTDSP1 CTNNB1 CTNNBL1 CTR9 CTSB CUL1 CUL4B CUL9 CUTA CWC22 CXXC1 CXXC5 CYB5B CYC1 CYFIP2 CYRIB DAZAP1 DCAF11 DCAF12 DCAF6 DCAF7 DCLRE1C DCPS DCTN3 DDA1 DDX1 DDX17 DDX19A DDX39A DDX47 DDX51 DDX60 DDX60L DELE1 DENND4B DENR DERL2 DGAT1 DGCR6 DGKA DHX15 DHX37 DIS3L DKC1 DLD DMAP1 DMTF1 DNAJB1 DNAJB6 DNAJC10 DNAJC13 DNAJC7 DNMT1 DNPEP DOCK8 DOP1B DPF2 DPP7 DPP8 DPY30 DR1 DSTN DSTYK DUS1L DVL3 DYNC1I2 DYNLL1 DYNLRB1 DYRK1A EBP ECH1 EDC4 EDEM1 EED EEF1B2 EEF2 EI24 EIF1AX EIF2AK4 EIF2B3 EIF3A EIF3E EIF3F EIF3K EIF3L EIF3M EIF4A1 EIF4B EIF4G1 EIF5A ELF4 ELMO1 ELOA ELOVL5 EML2 EML3 ENO2 ENTPD4 ENY2 EOMES EPC1 ERI3 ERLEC1 ESD ESYT1 ETFA ETFB ETS1 EVI2B EVI5L EVL EWSR1 EXOC4 EXT2 EZH2 FAABTP FAAP100 FAM120AOS FAM13B FAM43A FAM53C FAS FBH1 FBXL15 FBXL5 FBXO21 FBXO38 FBXO46 FBXO7 FBXO9 FBXW4 FCGR3B FCSK FECH FER1L5 FES FGD3 FGR FIBP FIG4 FKBP11 FKBP2 FKBP3 FNTA FOXO1 FOXRED1 FRG1 FTSJ1 FTSJ3 FUCA1 FXR1 FXYD5 FYN G3BP1 G3BP2 GABARAPL2 GALE GALT GAPVD1 GATA3 GBP1 GCLM GCN1 GDI1 GDI2 GET4 GFI1 GFM1 GGA3 GIGYF1 GLB1 GLG1 GLIPR1 GLMP GLO1 GLRX3 GLS GLT8D1 GMFG GNAS GNG2 GNL2 GNLY GNPAT GNPTAB GOLGA5 GOLGA7 GOLPH3 GORASP2 GPANK1 GPBAR1 GPBP1L1 GPN2 GPR137 GPR153 GPS1 GPSM3 GPX4 GRAMD1A GRIPAP1 GRSF1 GSDMD GSK3B GSPT1 GSTM5 GTF2A2 GTF3C2 GYG1 GYPC H2AC19 H2AX H2AZ2 HACD3 HACL2 HADH HADHB HARS1 HAT1 HDAC2 HEBP2 HECTD3 HERC3 HERC4 HGS HIF1AN HIKESHI HIPK3 HM13 HMG20A HMGB1 HMGN1 HMGN3 HMGXB3 HNRNPA0 HNRNPA1 HNRNPAB HNRNPC HNRNPD HNRNPM HNRNPR HOPX HSD11B1L HSD17B10 HSD17B11 HSH2D HSP90AB1 HSPA4 HSPA8 HSPD1 IAH1 IARS2 IDH3G IDUA IFFO1 IFI27 IFI27L2 IFI35 IFI6 IFITM1 IGBP1 IGF2R IGHMBP2 IKBKB IKBKG IKZF1 IL10RB IL11RA IL27RA IL7 ILF2 ILK ILRUN IMP3 INPP4A INTS1 INTS15 INTS8 IP6K1 IP6K2 IPO5 IQGAP2 IRAK1 IRF2 IRF2BP2 IRF7 IRF8 ISG20 ITFG1 ITGAL ITGB1 ITGB1BP1 ITK ITPA ITPR3 IVNS1ABP JOSD1 JPT1 JUN KATNB1 KCMF1 KDM2A KDM3A KDM5A KHDRBS1 KHSRP KIAA1671 KIF1B KIF22 KIF2A KIR2DL4 KLF2 KLF6 KLF8 KLHL20 KLHL24 KLHL9 KMT2A KMT2E KPNA3 KTN1 L3MBTL2 LANCL1 LARP7 LAS1L LAT LAT2 LBR LCAT LCOR LEMD2 LIG1 LILRB1 LIMS1 LIPA LLGL2 LMAN2L LMBR1L LMNB2 LNPEP LONP1 LPXN LRCH3 LRCH4 LRP11 LRRC14 LRRC47 LRSAM1 LRWD1 LSM3 LSM7 LSP1 LTAP1 LTB LUC7L LUC7L3 LYST MACROH2A1 MAD2L2 MADD MAGOH MAGT1 MAN1B1 MAP2K1 MAP2K4 MAP4K2 MAPK8IP3 MAPKAP1 MAPKAPK3 MAPRE2 MARK2 MAT2B MAX MBD1 MBD4 MBNL3 MCFD2 MCM3AP MCRS1 MDH1 MDH2 MED20 MED22 MED27 MED4 MED8 METAP2 METTL17 MFF MFSD11 MFSD6 MGAT2 MICU2 MID1IP1 MIF MLEC MLF2 MLLT6 MMADHC MORF4L1 MOV10 MPZL1 MRFAP1L1 MRPL10 MRPL43 MRPS12 MRPS15 MRPS25 MRPS26 MRPS27 MRPS6 MSH2 MSH3 MSH6 MTA2 MTDH MTMR14 MTMR4 MTPN MTREX MTRR MUTYH MVP MYADM MYL12A MYLIP MYO18A MYO1G MYO5A N4BP2 N4BP2L1 N4BP2L2 NAA50 NAAA NACA NAE1 NAGK NAP1L1 NAPA NBEAL2 NCAPH2 NCLN NCOA1 NCOA2 NCOA5 NDST2 NDUFA1 NDUFA10 NDUFA13 NDUFA7 NDUFAB1 NDUFB11 NDUFB5 NDUFB7 NDUFB8 NDUFS7 NDUFS8 NECAP1 NEDD9 NEK8 NELFE NEMF NEURL4 NFIL3 NFKBIA NFX1 NFYA NGDN NHP2 NINJ1 NLRC5 NLRX1 NMRAL1 NNT NOC4L NOP58 NOTCH1 NPEPL1 NPLOC4 NPRL2 NPTN NSD1 NSFL1C NSMCE4A NSUN5 NT5C2 NUB1 NUCB2 NUCLEOLIN NUDT1 NUDT21 NUMB NUP133 NUP205 NUP50 NUP88 NXF1 OAS2 OCIAD1 ODC1 ODF2 OGT OPA1 ORAI3 ORMDL1 OSBP OSBPL11 OSBPL8 OSBPL9 OSTF1 OXA1L P2RX4 P4HTM PABPC1 PAFAH1B2 PAN2 PANK2 PARP1 PARP10 PARP12 PARP14 PARP4 PARP6 PARP8 PARP9 PCNA PCNT PCTP PDCD10 PDCD4 PDCD6IP PDCD7 PDE3B PDE4A PDE6D PDGFD PDGFRB PEF1 PEX16 PFDN5 PFN1 PGGHG PGM3 PHC3 PHF23 PHF3 PHIP PHKG2 PHRF1 PHTF1 PI4K2B PI4KB PIAS1 PIAS3 PIAS4 PICALM PIGC PIGO PIGQ PIK3CD PIK3R1 PIP4K2B PJA2 PLAC8 PLEKHA1 PLEKHM1 PLEKHO2 PLRG1 PLSCR3 PLXNA3 PML PMM2 PMPCB PNKP PNMA1 PNPLA6 POGK POLD3 POLR1B POLR2A POLR2B POLR2F POLR2H POLR3GL POMGNT1 POMP PPA2 PPCS PPHLN1 PPM1B PPM1F PPM1K PPM1M PPP1CA PPP1CB PPP1R11 PPP1R12A PPP1R15A PPP1R7 PPP1R8 PPP2CA PPP2R1A PPP2R3C PPP2R5C PPP2R5D PPP3CA PPP4C PPP4R3B PPRC1 PPT1 PRDM2 PRDX1 PRDX3 PRDX5 PREB PRELID1 PRKAR1A PRKCB PRKDC PRKX PRPF3 PRPF38A PRPF4 PRPSAP2 PSD4 PSEN1 PSMA3 PSMA7 PSMB10 PSMB3 PSMB9 PSMC6 PSMD14 PSMD2 PSMD4 PSMD6 PSMD7 PSMD8 PSME1 PSME2 PSME4 PSMF1 PSPC1 PSTPIP1 PTGES2 PTGES3 PTMA PTP4A2 PTPRA PTPRE PUF60 PUM1 PUM2 PURA PUS1 PWP1 PYCARD PYCR2 PYGO2 PYHIN1 QDPR QKI R3HCC1 R3HDM2 RAB11FIP1 RAB11FIP3 RAB22A RAB24 RAB27A RAB35 RAB4A RAB8B RABEP1 RABGAP1 RAC1 RAC2 RACK1 RAD21 RAD9A RALGAPA2 RALGAPB RAN RAP1GAP2 RAPGEF1 RASA3 RASAL3 RASGRP1 RASSF1 RASSF5 RB1 RBBP7 RBM10 RBM12 RBM17 RBM27 RBM3 RBM33 RBM42 RBPJ RBX1 RCE1 RETSAT REV3L REXO1 RFTN1 RFXANK RHOA RHOC RHOT2 RHOU RIF1 RIN3 RIPK3 RIPOR2 RLF RNASEH2A RNF113A RNF115 RNF126 RNF181 RNF20 RNF31 RNF34 RNFT1 RO60 ROMO1 RPA1 RPA2 RPA3 RPF1 RPL10A RPL21 RPL23 RPL26 RPL3 RPL30 RPL32 RPL37A RPL38 RPL4 RPL41 RPL5 RPL6 RPL7 RPL7A RPLP0 RPLP1 RPS11 RPS15A RPS18 RPS2 RPS26 RPS27 RPS27A RPS3 RPS3A RPS4X RPS6 RPS6KB2 RPS7 RPS9 RPSA RPUSD1 RRAGA RRN3 RRP12 RSBN1 RSBN1L RSF1 RSRC2 RTN3 RTN4 RTRAF RWDD1 S100A10 SACM1L SAFB2 SAP18 SARAF SARNP SBF1 SBNO1 SCAF11 SCAP SCAPER SCML4 SCYL2 SDAD1 SDCBP SDF2L1 SEC11C SEC13 SEC14L1 SEC23B SEC23IP SEC24B SEC62 SECISBP2 SELENOH SELENOK SELENOT SERBP1 SERINC1 SERTAD1 SET SETD2 SETX SF3B1 SF3B4 SF3B5 SFT2D1 SGSM2 SH3BGRL SH3KBP1 SHFL SHOC2 SIGIRR SIK1 SIPA1 SIVA1 SKAP2 SKIC2 SKP1 SLC12A9 SLC15A4 SLC25A20 SLC25A28 SLC25A3 SLC25A42 SLC30A9 SLC35A1 SLC35A2 SLC35A4 SLC35B2 SLC35E1 SLC35H1 SLC38A2 SLC38A5 SLC39A3 SLC3A2 SLC4A1AP SLC50A1 SLC61A1 SLC66A2 SLC9A1 SLC9D1 SLF2 SMAD4 SMAP2 SMARCA2 SMARCA5 SMARCC1 SMARCE1 SMC3 SMC6 SNAP23 SNAPC4 SNAPIN SNRNP25 SNRNP40 SNRNP70 SNRPA SNRPB SNRPB2 SNX14 SNX3 SNX4 SNX5 SNX6 SOD1 SON SOS1 SP110 SP3 SPCS2 SPEN SPG11 SPG7 SPN SPNS1 SPOP SPOUT1 SPRING1 SPRY2 SQSTM1 SRI SRM SRP54 SRP9 SRPRB SRSF1 SRSF3 SRSF6 SRSF7 SSB SSBP1 SSH2 SSR2 SSU72 ST14 ST6GAL1 STAG1 STAG2 STARD3 STARD3NL STAT1 STAT2 STAT6 STAU1 STK11IP STK16 STK26 STK4 STOML2 STRN STT3A STX8 STXBP2 STXBP3 SUB1 SUDS3 SUGP1 SUGP2 SUMF2 SUPT16H SYNCRIP SYNE1 SYPL1 TAB2 TAF10 TAF7 TAOK3 TAP1 TAP2 TAPBP TAX1BP1 TAX1BP3 TBC1D17 TBC1D22A TBL1X TCEA1 TCERG1 TCF12 TCF20 TCIRG1 TCTA TENT2 TENT4B TEX264 TFG TFIP11 TGIF1 TGOLN2 THOC5 TLE3 TM9SF2 TM9SF3 TMBIM6 TMED10 TMED4 TMED9 TMEM106A TMEM131L TMEM14C TMEM183A TMEM203 TMEM216 TMEM250 TMEM259 TMEM42 TMEM43 TMEM59 TMX2 TNFAIP8 TNFRSF18 TNFSF14 TNIP2 TNK2 TNRC18 TOB2 TOM1 TOMM40 TOMM7 TOP2B TOR1A TP53I13 TPD52 TPD52L2 TPI1 TPM2 TRABD TRAM1 TRAPPC10 TRAPPC8 TRERF1 TRIM14 TRIM22 TRIM25 TRIM27 TRIM4 TRIP4 TRMT1 TRMT112 TRPC4AP TRRAP TSC1 TSG101 TSLIG3C TSNAX TSPAN17 TSPAN3 TSPYL1 TSPYL2 TSR2 TTC1 TTC14 TUBA1A TUBB TUBGCP2 TUBGCP6 TUT4 TUT7 TXNDC15 TXNIP TXNRD2 TYK2 TYSND1 U2AF1 UBA3 UBA7 UBB UBC UBE2A UBE2E3 UBE2G1 UBE2H UBE2J1 UBE2K UBE2L3 UBE2L6 UBE2N UBE3A UBE4A UBQLN1 UBR3 UBTF UBXN1 UBXN4 UBXN6 UCKL1 UFC1 UGP2 UNC50 UPF1 UPF2 UPP1 UQCC3 UQCRC2 URM1 USO1 USP15 USP16 USP21 USP38 USP5 USP7 USP8 USP9X VAMP5 VAMP7 VAPB VASP VCF1 VCPIP1 VDAC1 VDAC3 VEZF1 VIM VMA22 VPS13B VPS16 VPS29 VPS35 VPS36 VPS37A VPS41 VPS4B VPS52 VRK1 WAC WARS1 WASHC3 WBP2 WDR1 WDR13 WDR18 WDR5 WDR74 WDR83 WIPF1 WNK1 WTAP XBP1 XPO6 XPO7 XRCC5 XRCC6 XRN1 XRN2 YIF1A YIPF3 YJU2 YME1L1 YTHDF2 YWHAB YWHAH YWHAQ YY1 ZBP1 ZBTB4 ZBTB40 ZBTB43 ZBTB48 ZC3HAV1 ZDHHC3 ZDHHC6 ZFAND5 ZFAND6 ZFP36 ZFP36L1 ZFR ZMYM5 ZMYND11 ZMYND8 ZNF146 ZNF207 ZNF212 ZNF22 ZNF326 ZNF414 ZNF513 ZNF598 ZNF652 ZNF692 ZNFX1 ZNRF2 ZRSR2 ZZZ3
Column: Table_5.XLSX-Blood-Table_4_RMtsig_genes_modulated_by_SIV_in_blood
Caption: infection suggesting an NK cell tissue specific gene expression profile (Supplementary Figures 4, 5, **Supplementary Table 5**)  Click here for additional data file

Genes (452): AACS AAK1 ABCE1 ABHD17B ACTR3 ADAR ADCY7 ADSS2 AGPS AK3 AKAP1 AKAP13 AKIRIN2 ALG3 ANO8 ANXA7 AP3S1 APOBEC3G APOBEC3H APOL2 AQR ARAF ARB2A ARCN1 ARL6IP5 ARL8B ASCC3 ASXL2 ATP11B ATP1B3 ATP5F1C ATP6V1E1 ATP6V1F ATXN2 AZIN1 BCAS2 BRD2 BST2 BTBD1 BTF3 BTN2A2 BUB3 BZW1 C16orf54 C19orf25 C19orf53 C1QBP CACYBP CBFB CCL3L1 CCND2 CD44 CD52 CD59 CD79A CDC14A CDC37 CDC42 CENPK CEP250 CHCHD2 CHD4 CHD8 CHTF8 CIRBP CIZ1 CLEC2D CLK1 CLK3 CLTB CMTR1 COG5 COPS4 COPS7B COPS8 COQ6 COX6B1 COX7B CPNE3 CRK CSE1L CSNK1A1 CSNK1G2 CSTB CTBP1 CTNNB1 CTU2 CUL4B CUX1 CWC22 CXXC1 DCAF1 DCTN1 DDX27 DDX60 DDX60L DGLUCY DHCR24 DHX15 DKC1 DLD DMAP1 DNAJB1 DNAJB11 DNAJB12 DNAJB6 DNAJC8 DNM1L DNPEP DPF2 DR1 DSTN DUSP7 DVL1 DYNLL1 EED EEF1B2 EI24 EIF1AX EIF2B2 EIF2B3 EIF3A EIF3G EIF3M ELMO2 ENSA ESD ETFA ETHE1 EWSR1 FBXW7 FGD3 FKBP3 FLNA FRG1 G3BP1 GGH GLO1 GLRX3 GLTP GNL3 GNS GOT2 GPBP1L1 GRAMD1A GRIPAP1 GSPT1 GYG1 H2AX H2AZ2 HACD3 HAT1 HDAC2 HEBP2 HERPUD1 HIKESHI HK1 HLCS HM13 HMGB1 HMGXB3 HMOX2 HNRNPA0 HNRNPA1 HNRNPH3 HOPX HSH2D HSPD1 HSPH1 IFI27 IFI35 IFI6 IFITM1 IKBKB ILK IRF7 IRF8 ISG20 ITGB1BP1 ITPA KAT2A KBTBD4 KDM5A KIF5B KLC4 KLHL21 KRTCAP2 KTN1 LAIR1 LANCL1 LCK LCP1 LDHA LPCAT3 LRP11 LTAP1 LY6E MACROH2A1 MAN1A2 MAP7D1 MAZ MBD2 MCFD2 MED24 MED27 MED29 METAP2 MKRN1 MLLT6 MRPL9 MRPS18B MSH3 MTDH MTPN MTSS1 NAA50 NAE1 NAGK NAP1L1 NBR1 NDEL1 NDUFB5 NELFE NF2 NGDN NLRC5 NNT NOSIP NPTN NSD1 NUB1 NUCB2 OAS2 PABPC1 PAIP2 PARP10 PARP12 PARP14 PARP4 PARP6 PARP9 PBRM1 PDCD7 PDPK1 PDZD8 PEX16 PGAM1 PGAM5 PGM2 PHF11 PIAS4 PICALM PITPNC1 PLAC8 PLEKHM1 PML POLR1D PPIE PPP1R12A PRKAR1A PRKCSH PRKD3 PRKDC PRPF3 PSMB10 PSMB9 PSMC1 PSMD1 PSMD12 PSMD14 PSMD6 PSME1 PSME2 PSMF1 PTEN PTGES3 PTMA PTPRJ PURA PWP2 PYCARD QKI RAB4B RAB5B RALGAPA1 RAN RAPGEF1 RAPGEF2 RB1 RBM10 RBM33 RBM38 RBMS1 RELA REXO1 RFFL RHOA RIOK3 RIT1 RNF11 RNF115 RNF40 RNF41 RO60 ROCK1 RPA1 RPL10A RPL14 RPL21 RPL24 RPL26 RPL29 RPL5 RPL6 RPL7 RPS3A RPS6 RPS6KA4 RTN4 RTRAF RUFY1 SDCBP SEC11C SERINC1 SERPINB1 SERTAD3 SETD2 SETDB1 SFPQ SH3BGRL SHFL SIK3 SIPA1 SLA2 SLC20A1 SLC25A28 SLC30A9 SLC38A2 SLC4A1AP SLC66A3 SLFN5 SLK SLMAP SMARCC2 SMG7 SMIM29 SNAP23 SOD1 SOS1 SP110 SP140L SP3 SPPL2B SPRY2 SRP9 SRSF10 SRSF3 SRSF5 SRSF6 SRSF8 SS18 SSBP1 ST13 ST6GALNAC4 STAT1 STAT2 STAT6 STK39 STOM STT3A STT3B SUGP1 SVIL SYPL1 SYTL1 SYVN1 TAP1 TAP2 TBC1D10A TCF20 TENT4B TEX264 TM9SF3 TMEM106C TMEM131 TMEM143 TMEM222 TMEM229B TMEM42 TMX2 TNK2 TPM2 TPM4 TRABD TRIM21 TRIM25 TRIM38 TRMT2A TRPC4AP TSNAX TSPOAP1 TUBA4A TXNDC15 TXNIP TYK2 UBA3 UBA7 UBE2A UBE2E3 UBE2G1 UBE2G2 UBE2L6 UBE2N UBQLN1 UBR4 UCHL5 UNC93B1 UQCRC2 UQCRH USO1 USP20 USP4 VAMP5 VAMP7 VAV3 VDAC1 VDAC2 VOPP1 VPS11 VPS13A VPS35 VPS37A WARS1 WAS WBP1 WDR26 WDR33 WDR83 XPOT YJU2 YME1L1 YTHDF2 YWHAB YY1 ZBP1 ZFAND2A ZMAT2 ZMYND11 ZNF706 ZNFX1 ZRSR2 ZYX
Column: Table_5.XLSX-FRT-Table_5_RMtsig_genes_modulated_by_SIV_in_FRT
Caption: infection suggesting an NK cell tissue specific gene expression profile (Supplementary Figures 4, 5, **Supplementary Table 5**)  Click here for additional data file

Genes (332): ADNP AHCTF1 AKAP8 AKAP8L AKNA ANKZF1 ARHGAP35 ARID2 ARID3B ARID5A ARID5B ARNT ASH1L ATF1 ATF2 ATF4 ATF6 ATF6B ATF7 ATMIN BATF BAZ2A BBX BHLHE40 BMAL1 BPTF CAMTA2 CC2D1A CDC5L CEBPB CEBPZ CENPT CGGBP1 CIC CREB1 CREB3 CREBZF CSRNP1 CTCF CUX1 CXXC1 CXXC5 DBP DDIT3 DEAF1 DMTF1 DNMT1 DNTTIP1 DOT1L DR1 DRAP1 E2F3 E2F4 E4F1 EEA1 ELF1 ELF2 ELF4 EOMES ETS1 ETV6 FLI1 FOS FOSB FOSL2 FOXJ2 FOXJ3 FOXK1 FOXN2 FOXN3 FOXO1 FOXO3 FOXP1 GATA3 GATAD2A GFI1 GLYR1 GMEB1 GMEB2 GPBP1 GPBP1L1 GTF2B GTF2I GTF3A HBP1 HIC1 HIF1A HINFP HIVEP1 HIVEP2 HMBOX1 HMG20A HMG20B HMGN3 HSF1 IKZF1 IKZF3 IRF1 IRF2 IRF3 IRF7 IRF8 IRF9 JUN JUNB JUND KAT7 KCMF1 KDM2A KDM2B KLF10 KLF12 KLF13 KLF2 KLF3 KLF6 KLF8 L3MBTL3 LCOR MAFG MAX MAZ MBD1 MBD2 MBD3 MBD4 MECP2 MEF2A MEF2D MGA MLX MLXIP MTF1 MTF2 MXD4 MXI1 MYNN MYRF NCOA1 NCOA2 NCOA3 NFAT5 NFATC1 NFATC2 NFATC3 NFE2L1 NFE2L2 NFIL3 NFKB1 NFKB2 NFX1 NFYA NFYC NR1H2 NR1H3 NR2C2 NR3C1 NR4A2 NRF1 PA2G4 PATZ1 PHF1 PHF19 PHF20 PHF21A PIN1 POGK POU2F1 PRDM1 PRDM2 PRDM4 PREB PURA RBCK1 RBPJ REL RELA REST REXO4 RFX3 RFX5 RLF RORA RUNX1 RUNX3 RXRA RXRB SAFB SAFB2 SATB1 SCML4 SETDB1 SGSM2 SMAD4 SNAPC4 SON SP100 SP110 SP140L SP2 SP3 SPEN SRCAP SREBF2 SRF STAT1 STAT2 STAT3 STAT4 STAT5A STAT6 TBPL1 TBX21 TCF12 TCF20 TCF3 TCF7 TERF1 TET2 TFCP2 TFDP1 TFDP2 TFE3 TFEB TGIF1 THAP11 THAP3 THAP4 THAP7 THYN1 TMF1 TOPORS TP53 TRAFD1 TRERF1 TRPS1 TSHZ1 TTF1 UBP1 VEZF1 XBP1 YBX1 YY1 ZBED5 ZBTB1 ZBTB11 ZBTB16 ZBTB17 ZBTB2 ZBTB35 ZBTB38 ZBTB4 ZBTB40 ZBTB43 ZBTB48 ZBTB7A ZEB1 ZEB2 ZFP91 ZFX ZGPAT ZHX2 ZKSCAN1 ZNF12 ZNF142 ZNF143 ZNF146 ZNF148 ZNF207 ZNF212 ZNF213 ZNF217 ZNF22 ZNF236 ZNF24 ZNF263 ZNF267 ZNF274 ZNF276 ZNF281 ZNF292 ZNF296 ZNF317 ZNF324 ZNF326 ZNF335 ZNF33A ZNF343 ZNF384 ZNF394 ZNF395 ZNF407 ZNF408 ZNF410 ZNF414 ZNF430 ZNF445 ZNF451 ZNF473 ZNF511 ZNF512 ZNF513 ZNF524 ZNF559 ZNF574 ZNF592 ZNF598 ZNF609 ZNF618 ZNF641 ZNF644 ZNF652 ZNF655 ZNF672 ZNF687 ZNF692 ZNF696 ZNF7 ZNF706 ZNF717 ZNF746 ZNF75D ZNF76 ZNF770 ZNF777 ZNF8 ZNF800 ZNF830 ZSCAN29 ZXDA ZXDC ZZZ3
Column: Table_4.XLSX-RMtsig_TFs-Table_4_RMtsig_genes_overalpping_with_transcription_factors_targets
Caption: First, we screened for all human TFs and found 332 TFs among NK RMtsig (**Supplementary Table 4**)  Click here for additional data file

Genes (46): APOBEC3G APOL6 CCL4 CCL5 CCND2 CD2 CD244 CD247 CD69 CD7 CD96 CDK6 CST7 CTSW FASLG GFI1 GNLY GZMA GZMB GZMH GZMK GZMM IL12RB2 IL2RB KIR2DL4 KLRB1 KLRC3 KLRD1 KLRF1 LCK LTB NCR3 NKG7 PRF1 PRR5L PTGDR PTPRCAP PVRIG S1PR5 SH2D1A TBX21 TEP1 TNFSF14 TTC38 TXK ZAP70
Column: Table_3.XLSX-LM22-Unnamed_1
Caption: human NK cell signatures derived from microarrays or RNA-Seq experiments in humans (Figure 2, **Supplementary Table 3**)  Click here for additional data file

Genes (508): ABI3 ACTB ACTG1 ACTR2 ACTR3 ADD3 ADGRG1 AGTRAP AKR1C3 ALDOA AMD1 ANKRD28 ANXA1 ANXA2 ANXA6 AOAH APMAP APOBEC3C APOBEC3G APOL6 ARHGAP30 ARHGDIB ARHGEF1 ARL4C ARL6IP1 ARL6IP5 ARPC1B ARPC2 ARPC3 ARPC4 ARPC5 ATF4 ATG2A ATP1B3 ATP6V0E1 B2M BHLHE40 BIN2 BRK1 BSG BTF3 BTG1 BTG2 C12orf57 C12orf75 C1orf21 CALM1 CALM3 CALR CAP1 CAPG CAPN2 CAPZB CARD16 CARD19 CASP1 CASP8 CCL3L1 CCL4 CCL5 CCND3 CCNH CCNL1 CD2 CD244 CD247 CD27 CD38 CD44 CD47 CD52 CD53 CD63 CD69 CD7 CD74 CD8A CDK2AP2 CEMIP2 CEP78 CFL1 CIB1 CISD3 CLDND1 CLEC2B CLIC1 CMC1 CNN2 COPS9 CORO1A COTL1 COX6A1 CRIP1 CSRNP1 CST7 CTSC CTSD CTSW CX3CR1 CXCR4 CYBA CYRIB CYTH1 CYTIP DAD1 DBI DDIT4 DDX17 DHRS7 DNAJA1 DNAJB11 DNAJB6 DOK2 DSTN DUSP1 DYNLL1 EBP EEF1A1 EEF1B2 EFHD2 EIF1 EIF3E EIF3G ELF1 EML4 EMP3 ENO1 EPC1 ETV3 EVI2B EVL F2R FAM107B FCER1G FCRL6 FGFBP2 FGR FKBP11 FLNA FOS FOSB FTH1 FXYD5 FYN GADD45B GATA3 GIMAP7 GLIPR1 GLIPR2 GLRX GNG2 GNG5 GNLY GNPTAB GOLGA7 GPR183 GSTP1 GTF3C1 GUK1 GYPC GZMA GZMB GZMH GZMK GZMM H1-4 HCLS1 HCST HDDC2 HELB HELZ HINT1 HIPK2 HMGN2 HMOX2 HNRNPA2B1 HNRNPK HOPX HSP90B1 HSPA5 HSPA8 ID2 IDH2 IDS IER2 IER5 IFI16 IFI27L2 IFIT2 IFIT3 IFNGR1 IFRD1 IGF2R IL2RB IL2RG INPP4B IRF1 IRF2BP2 ISG15 ITGAL ITGB2 ITGB7 ITM2C ITPRIP JMJD6 JUN JUNB KLRB1 KLRC1 KLRD1 KLRF1 LAIR1 LAPTM4A LAPTM5 LAT LAT2 LAX1 LBH LCK LCP1 LDHA LGALS1 LIMD2 LITAF LMAN2 LRP10 LSM3 LSP1 LTA4H LTB LYAR MANF MAP1LC3B MAP3K8 MAPK1 MIA3 MICOS10 MIEN1 MRPL10 MSN MT2A MTSS1 MVD MYH9 MYL12A MYL12B MYL6 MYLIP MYO1F MYO1G NANS NAP1L1 NBEAL1 NCR3 NDUFA6 NDUFB2 NFKBIA NFKBIZ NKG7 NOP53 NSMCE1 OSTF1 P4HB PABPC1 PAXX PBXIP1 PDCD4 PDE4D PDIA3 PDIA6 PFN1 PGAM1 PIK3R1 PIM1 PIP4K2A PITPNC1 PLAAT3 PLAAT4 PLAC8 PLEK PLP2 POLR2G POLR3GL POMP PPDPF PPIA PPIB PPP1CA PPP1R15A PPP1R18 PPP2R5C PRDM1 PRDX5 PRF1 PRKCH PRR13 PRSS57 PSAP PSMA7 PSMB10 PSMB3 PSMB9 PSME2 PTPN18 PTPN6 PTPRC PTPRCAP PTPRE PXN PYHIN1 RAB29 RAB5C RAB5IF RAC2 RACK1 RAP1B RAP1GAP2 RHOA RHOB RHOC RHOG RHOH RNF166 RNF167 RORA RPA2 RPL10 RPL10A RPL11 RPL12 RPL13 RPL13A RPL18 RPL18A RPL19 RPL21 RPL22 RPL23 RPL23A RPL26 RPL27 RPL28 RPL29 RPL3 RPL30 RPL32 RPL34 RPL35 RPL35A RPL36 RPL37 RPL37A RPL38 RPL4 RPL5 RPL6 RPL7 RPL7A RPL8 RPL9 RPLP0 RPLP1 RPLP2 RPS11 RPS12 RPS13 RPS14 RPS15 RPS15A RPS16 RPS18 RPS19 RPS2 RPS21 RPS23 RPS24 RPS25 RPS27 RPS27A RPS28 RPS29 RPS3 RPS3A RPS4X RPS5 RPS6 RPS7 RPS8 RPS9 RPSA RRBP1 S100A11 S100A4 S100A6 S1PR5 SAMD3 SAP18 SBDS SCAND1 SCP2 SDF2L1 SEC11A SELENOK SELENOT SELL SELPLG SERF2 SGSM3 SH2D1A SH2D1B SH2D2A SH3BGRL3 SH3KBP1 SHISA5 SIRT2 SKAP1 SLC15A4 SLC38A2 SLC44A2 SLFN5 SNRPB SNRPG SORL1 SPINK2 SPN SRGN SRPK2 SRSF2 SRSF3 SSBP2 SSBP3 STAT4 STING1 STOM SUB1 SUMF2 SUN2 SUPT4H1 SYNE1 SYNE2 SYPL1 SYTL1 TAGLN2 TBC1D10C TBX21 TCF25 TCF7 TFDP2 TGFB1 TGFBR3 TIGIT TIMP1 TLE4 TLE5 TMBIM6 TMED9 TMEM123 TMEM14C TMEM160 TMEM59 TMEM71 TMSB10 TMSB4X TNFAIP3 TNFRSF14 TNFRSF18 TNFRSF1B TNIP1 TPM3 TPST2 TPT1 TRAF3IP3 TRAPPC1 TSEN54 TTC38 TXNIP UAP1 UBB UBC UBE2F UBE2L3 UBL5 UCP2 UPP1 UQCR10 VAMP5 VAMP8 VASP VIM VPS37B WDR1 WDR74 WIPF1 XCL2 YBX1 YPEL5 YWHAB YWHAZ ZAP70 ZBP1 ZBTB20 ZC3H12A ZC3HAV1 ZCCHC17 ZEB2 ZFP36 ZFP36L1 ZFP36L2
Column: Table_3.XLSX-Yand_et_al_Bone_marrow-Unnamed_1
Caption: human NK cell signatures derived from microarrays or RNA-Seq experiments in humans (Figure 2, **Supplementary Table 3**)  Click here for additional data file

Genes (517): ABI3 ACTB ACTG1 ACTR2 ACTR3 ADD3 ADGRG1 AGTRAP AKR1C3 ALDOA AMD1 ANKRD28 ANXA1 ANXA2 ANXA6 AOAH APMAP APOBEC3C APOBEC3G APOL6 ARHGAP30 ARHGDIB ARHGEF1 ARL4C ARL6IP1 ARL6IP5 ARPC1B ARPC2 ARPC3 ARPC4 ARPC5 ATF4 ATG2A ATP1B3 ATP6V0E1 B2M BHLHE40 BIN2 BRK1 BSG BTF3 BTG1 BTG2 C12orf57 C12orf75 C1orf21 CALM1 CALM3 CALR CAP1 CAPG CAPN2 CAPZB CARD16 CARD19 CASP1 CASP8 CCL3L1 CCL4 CCL5 CCND3 CCNH CCNL1 CD2 CD244 CD247 CD27 CD38 CD44 CD47 CD52 CD53 CD63 CD69 CD7 CD74 CD8A CDK2AP2 CEMIP2 CEP78 CFL1 CIB1 CISD3 CLDND1 CLEC2B CLIC1 CLK1 CMC1 CNN2 COPS9 CORO1A COTL1 COX6A1 CRIP1 CSRNP1 CST7 CTSC CTSD CTSW CX3CR1 CXCR4 CYBA CYRIB CYTH1 CYTIP DAD1 DBI DDIT4 DDX17 DHRS7 DNAJA1 DNAJB11 DNAJB6 DOK2 DSTN DUSP1 DYNLL1 EBP EEF1A1 EEF1B2 EFHD2 EIF1 EIF3E EIF3G ELF1 EML4 EMP3 ENO1 EPC1 ETV3 EVI2B EVL F2R FAM107B FCER1G FCRL6 FGFBP2 FGR FKBP11 FLNA FOS FOSB FTH1 FXYD5 FYN GADD45B GATA3 GIMAP7 GLIPR1 GLIPR2 GLRX GNG2 GNG5 GNLY GNPTAB GOLGA7 GPR183 GSTP1 GTF3C1 GUK1 GYPC GZMA GZMB GZMH GZMK GZMM H1-4 HCLS1 HCST HDDC2 HELB HELZ HINT1 HIPK2 HMGN2 HMOX2 HNRNPA2B1 HNRNPK HOPX HSP90B1 HSPA5 HSPA8 ID2 IDH2 IDS IER2 IER5 IFI16 IFI27L2 IFIT2 IFIT3 IFNGR1 IFRD1 IGF2R IL2RB IL2RG INPP4B IRF1 IRF2BP2 ISG15 ITGAL ITGB2 ITGB7 ITM2C ITPRIP JMJD6 JUN JUNB KLRB1 KLRC1 KLRD1 KLRF1 LAIR1 LAPTM4A LAPTM5 LAT LAT2 LAX1 LBH LCK LCP1 LDHA LGALS1 LIMD2 LITAF LMAN2 LRP10 LSM3 LSP1 LTA4H LTB LYAR MANF MAP1LC3B MAP3K8 MAPK1 MIA3 MICOS10 MIEN1 MRPL10 MSN MT2A MTSS1 MVD MYH9 MYL12A MYL12B MYL6 MYLIP MYO1F MYO1G NANS NAP1L1 NBEAL1 NCR3 NDUFA6 NDUFB2 NFKBIA NFKBIZ NKG7 NOP53 NR4A2 NSMCE1 OSTF1 P4HB PABPC1 PAXX PBXIP1 PDCD4 PDE4D PDIA3 PDIA6 PFN1 PGAM1 PIK3R1 PIM1 PIP4K2A PITPNC1 PLAAT3 PLAAT4 PLAC8 PLEK PLP2 PMAIP1 POLR2G POLR3GL POMP PPDPF PPIA PPIB PPP1CA PPP1R15A PPP1R18 PPP2R5C PRDM1 PRDX5 PRF1 PRKCH PRR13 PRSS57 PSAP PSMA7 PSMB10 PSMB3 PSMB9 PSME2 PTPN18 PTPN6 PTPRC PTPRCAP PTPRE PXN PYHIN1 RAB29 RAB5C RAB5IF RAC2 RACK1 RAP1B RAP1GAP2 RBM39 RHOA RHOB RHOC RHOG RHOH RNF166 RNF167 RORA RPA2 RPL10 RPL10A RPL11 RPL12 RPL13 RPL13A RPL18 RPL18A RPL19 RPL21 RPL22 RPL23 RPL23A RPL26 RPL27 RPL28 RPL29 RPL3 RPL30 RPL32 RPL34 RPL35 RPL35A RPL36 RPL37 RPL37A RPL38 RPL4 RPL5 RPL6 RPL7 RPL7A RPL8 RPL9 RPLP0 RPLP1 RPLP2 RPS11 RPS12 RPS13 RPS14 RPS15 RPS15A RPS16 RPS18 RPS19 RPS2 RPS21 RPS23 RPS24 RPS25 RPS27 RPS27A RPS28 RPS29 RPS3 RPS3A RPS4X RPS5 RPS6 RPS7 RPS8 RPS9 RPSA RRBP1 S100A11 S100A4 S100A6 S1PR5 SAMD3 SAP18 SBDS SCAND1 SCP2 SDF2L1 SEC11A SELENOK SELENOT SELL SELPLG SERF2 SERTAD1 SGSM3 SH2D1A SH2D1B SH2D2A SH3BGRL3 SH3KBP1 SHISA5 SIRT2 SKAP1 SLC15A4 SLC38A2 SLC44A2 SLFN5 SNRPB SNRPG SORL1 SPINK2 SPN SRGN SRPK2 SRSF2 SRSF3 SRSF7 SSBP2 SSBP3 STAT4 STING1 STOM SUB1 SUMF2 SUN2 SUPT4H1 SYNE1 SYNE2 SYPL1 SYTL1 TAGLN2 TBC1D10C TBX21 TCF25 TCF7 TFDP2 TGFB1 TGFBR3 TIGIT TIMP1 TLE4 TLE5 TMBIM6 TMED9 TMEM107 TMEM123 TMEM14C TMEM160 TMEM59 TMEM71 TMSB10 TMSB4X TNFAIP3 TNFRSF14 TNFRSF18 TNFRSF1B TNIP1 TPM3 TPST2 TPT1 TRAF3IP3 TRAPPC1 TSEN54 TSPYL2 TTC38 TXNIP UAP1 UBB UBC UBE2F UBE2L3 UBL5 UCP2 UPP1 UQCR10 VAMP5 VAMP8 VASP VIM VPS37B WDR1 WDR74 WIPF1 XCL2 YBX1 YPEL5 YWHAB YWHAZ ZAP70 ZBP1 ZBTB20 ZC3H12A ZC3HAV1 ZCCHC17 ZEB2 ZFP36 ZFP36L1 ZFP36L2 ZNF331
Column: Table_3.XLSX-Yand_et_al_Bone_marrow-Unnamed_6
Caption: human NK cell signatures derived from microarrays or RNA-Seq experiments in humans (Figure 2, **Supplementary Table 3**)  Click here for additional data file

Genes (504): ABI3 ACTB ACTG1 ACTR2 ACTR3 ADCY7 ADGRG1 AGTRAP AKNA AKR1C3 ALDOA ANXA2 ANXA6 AOAH APLP2 APMAP APOBEC3C APOBEC3G ARF1 ARHGAP30 ARHGAP9 ARHGDIB ARHGEF3 ARID5B ARL4A ARL4C ARL6IP1 ARL6IP5 ARPC1B ARPC2 ARPC3 ARPC4 ARPC5 ARPC5L ATF4 ATP1B3 ATP5F1B ATP5MF ATP6V0E1 ATP6V1F B2M BATF BCL2L1 BIN2 BRK1 BSG BTF3 BTG2 C12orf75 C1orf21 CALM1 CALR CAP1 CAPG CAPN2 CAPNS1 CAPZA1 CAPZB CARD16 CARD19 CASP1 CCDC85B CCL4 CCL5 CCND3 CCNL1 CD164 CD2 CD244 CD247 CD27 CD2BP2 CD38 CD3D CD44 CD52 CD53 CD69 CD74 CDK2AP2 CELF2 CEMIP2 CFL1 CIB1 CISD3 CLDND1 CLIC1 CMC1 CNN2 CORO1A COTL1 COX6A1 COX6B1 COX8A CRIP1 CSK CSRNP1 CST7 CTSC CTSD CX3CR1 CXCR4 CYB5B CYBA CYRIB DAD1 DBI DENND2D DHRS3 DHRS7 DNAJB11 DNAJB6 DOK2 DSTN DUSP1 DYNLL1 EBP EEF1A1 EEF1B2 EEF1D EEF2 EFHD2 EIF3E EIF3H EIF4B EMP3 ENO1 EVL FAM107B FAU FBXO6 FCER1G FCRL6 FERMT3 FGFBP2 FGR FKBP11 FLNA FLNB FOS FOSB FXYD5 GADD45B GATA3 GIMAP4 GIMAP7 GLIPR1 GLIPR2 GLRX GNG2 GNLY GNPTAB GPR183 GSTP1 GTF3C6 GUK1 GZMA GZMB GZMH GZMK GZMM H3-3A HCLS1 HCST HDDC2 HELZ HINT1 HIPK2 HMOX2 HNRNPA3 HNRNPF HOPX HSP90B1 HSPA5 ID2 IDH2 IDI1 IER2 IFI27L2 IFNGR1 IFRD1 IGF2R IL2RG IMPDH1 INPP4B ITGAL ITGAX ITGB2 ITGB7 ITM2B IVNS1ABP JUN JUNB KDELR2 KLF6 KLHDC3 KLRC1 KLRF1 LAIR1 LAPTM5 LAT2 LBH LCP1 LDHA LDHB LDLRAP1 LGALS1 LITAF LMAN2 LPCAT1 LPXN LSP1 LTA4H LTB LYAR MANF MAPK1 MAPRE2 MCUB MICOS10 MIEN1 MRPL10 MSN MT2A MTSS1 MVD MYADM MYC MYH9 MYL12A MYL12B MYL6 MYO1F MYO1G NAA38 NACA NAP1L1 NBEAL1 NCR3 NDUFA12 NDUFA2 NDUFA6 NDUFB2 NDUFB7 NEIL1 NFKBIA NFKBIZ NHERF1 NKG7 NKTR NMUR1 NOP10 NOP53 NOSIP NPM1 NR4A2 NSMCE1 OSTF1 P4HB PABPC1 PDIA3 PDIA4 PDIA6 PFN1 PGAM1 PIK3R1 PLAAT3 PLAAT4 PLAC8 PLEK PLP2 PMAIP1 POLD4 POLR2G POMP PPIA PPIB PPP1CA PPP1R15A PPP1R18 PPP2R5C PPP4C PRDM1 PRDX5 PREX1 PRF1 PRKCH PRR13 PRR5 PRSS57 PSAP PSMA7 PSMB10 PSMB2 PSMB3 PSMB8 PSMB9 PSME2 PTPN12 PTPN18 PTPRC PTPRCAP PTPRE PYHIN1 PYROXD2 RAB27A RAB37 RAB5C RAB8A RAC2 RACK1 RALY RAP1B RHOA RHOC RHOG RNF166 RNF167 RORA RPA2 RPL10 RPL10A RPL11 RPL12 RPL13 RPL13A RPL14 RPL15 RPL18 RPL18A RPL19 RPL21 RPL22 RPL23 RPL23A RPL24 RPL26 RPL27 RPL27A RPL28 RPL29 RPL3 RPL30 RPL32 RPL34 RPL35 RPL35A RPL36 RPL37 RPL37A RPL38 RPL4 RPL41 RPL5 RPL6 RPL7 RPL7A RPL8 RPL9 RPLP0 RPLP1 RPLP2 RPS11 RPS12 RPS13 RPS14 RPS15 RPS15A RPS16 RPS18 RPS19 RPS2 RPS20 RPS21 RPS23 RPS24 RPS25 RPS26 RPS27 RPS27A RPS28 RPS29 RPS3 RPS3A RPS4X RPS5 RPS6 RPS7 RPS8 RPS9 RPSA RSL1D1 RSRP1 S100A11 S100A4 S100A6 S1PR5 SAMD3 SAP18 SASH3 SCP2 SDF2L1 SEC11A SEC61B SELENOK SELENOT SELL SELPLG SERF2 SERPINB1 SERTAD1 SFT2D1 SH2D1A SH2D1B SH2D2A SH3BGRL3 SH3GLB1 SHISA5 SKAP1 SLAMF7 SLC38A2 SLC44A2 SNRPB SNRPG SPCS2 SPCS3 SPINK2 SPINT2 SPN SRGN SSBP3 STAT4 STING1 STK10 STOM STXBP2 SUB1 SUPT4H1 SYNE1 SYNE2 SYTL1 TAGLN2 TAP1 TBC1D10C TBCB TBX21 TCF7 TEX264 TFDP2 TGFB1 TGFBR3 TIGIT TLE5 TMBIM6 TMED10 TMED9 TMEM123 TMEM14B TMEM14C TMEM50A TMEM59 TMEM71 TMEM9B TMSB10 TMSB4X TNFRSF18 TNFRSF1A TNFRSF1B TOMM7 TPM3 TPST2 TPT1 TRA2B TRAPPC1 TRIM22 TSC22D3 TSEN54 TSPAN14 TSPYL2 TTC38 UAP1 UBA52 UBB UBE2F UBE2L3 UBE2L6 UBL5 UCP2 UPP1 VAMP8 VASP VCP WDR1 WDR74 XCL2 YME1L1 YWHAZ ZAP70 ZBTB16 ZCCHC17 ZEB2 ZFAND6 ZFP36 ZNF331
Column: Table_3.XLSX-Yand_et_al_Blood-Unnamed_1
Caption: human NK cell signatures derived from microarrays or RNA-Seq experiments in humans (Figure 2, **Supplementary Table 3**)  Click here for additional data file

Genes (390): ABCA1 ABCA2 ABHD14A ABHD2 ACOT7 ACTR8 ADD1 ADH5 ADRB2 AGFG2 AGK AGPAT4 AK2 AKAP5 AKAP8L AKR7A2 ANKRD27 ANXA11 APOBEC3F APOBEC3G APRT AQR ARB2A ARHGAP26 ARHGEF6 ASXL2 ATP10A ATP5F1C B3GALT4 B4GALT7 BABAM2 BAIAP3 BAX BCKDHA BFAR BRF1 BRPF1 BTN2A1 C1orf21 CA5B CABIN1 CALHM2 CAPN10 CBR1 CCND2 CCNJL CD244 CDC16 CDK10 CDK13 CFL1 CHD4 CHKB CHMP4A CIAO3 CLASP1 CNPY2 COG4 COG7 COL11A1 COMMD4 COPS6 COQ8B CPNE1 CRAT CREB1 CSE1L CSNK1G2 CX3CR1 CXCR2 CYBC1 CYRIB DCAF10 DCLRE1C DCTPP1 DDX19A DEGS1 DELE1 DENND1C DESI2 DGCR2 DGCR6 DGCR8 DHX9 DLGAP4 DNAJC1 DNPEP DOK2 DOP1B DPM3 DPP8 DSTYK DTNB DUT ECH1 EDF1 EEF1D EFEMP2 EIF2S1 EIF3G ELOB ELP1 EMC1 EPS15L1 ERAP1 ERMP1 ESS2 EXOSC10 FAM3A FANCG FASLG FBXO11 FBXO31 FDFT1 FDPS FIG4 FZR1 GAK GALE GATAD1 GGA1 GLT8D1 GNAS GNL3L GPATCH8 GPR153 GRK6 GTF3C1 GYG1 H2AX H6PD HACL2 HADH HEATR6 HEG1 HERC2 HINFP HMGN3 HMOX2 HNRNPDL HNRNPL HUWE1 ID2 IDH2 IGF2R IL16 IL27RA INPP5B IPO9 ITGAL ITGB1BP1 IVD JADE1 JMJD4 JMJD6 KAT6B KDM4C KHK KIAA0319L KIR2DL4 KLHDC4 KLHL22 KLHL24 KLRD1 KMT5B KPNA1 LAGE3 LIN37 LLGL2 LMAN2L LPCAT4 LPIN1 LRBA LRPAP1 LRRC14 LRRFIP1 MACF1 MATK MAU2 MBP MCM3AP MDH2 MEA1 MED13L MED16 MED25 MED27 METTL13 MFNG MFSD11 MICAL2 MINDY2 MLX MPST MRPL4 MRPS12 MRPS18A MRPS18B MSRB1 MTHFR MYO1C N4BP2L2 NAA60 NARS1 NCAPH2 NCOA1 NCOA2 NCOA6 NCR1 NCR3 NDUFB7 NDUFS8 NELFA NKG7 NKTR NLRX1 NME6 NOP53 NOP56 NPRL2 NR1H3 NUBP2 NUP188 NUP210 OGFOD2 OGG1 OGT OPA1 ORAI2 OSTF1 PACS2 PAOX PARK7 PDGFD PDGFRB PDS5B PGP PHF20 PIAS4 PIK3R1 PITPNC1 PML POLG POLR1B PPIE PPIL2 PPOX PPP1R12A PPP1R16B PRKAG2 PRR14 PRR5L PSD4 PSME4 PSMF1 PTPN22 PURA PUS1 PWP2 RAB29 RAB6A RABGAP1L RAP1GAP2 RBCK1 RBL2 REPS1 RER1 RETREG2 RGS3 RHOBTB3 RIN3 RIOK3 RNASEH2A RNF130 RNF187 RNF40 RNFT1 RORA RPAP2 RPL13 RPL14 RPL23A RPL37A RPS2 RPSA RSU1 RTL10 RUNX3 RUSC1 RUVBL2 S1PR5 SAMM50 SBF1 SDHAF1 SET SGF29 SH2D3C SIRT7 SKIC8 SLA SLC9A1 SMARCA4 SMARCAL1 SMARCC2 SMYD2 SNAPC4 SNTB1 SP100 SPECC1L SPEN SPG21 SPN SPOUT1 SPPL2B SPRY2 SRI SRPK1 SSH3 STAU2 STOM STX17 SUGP1 SUGP2 SYNE1 SYT11 SYTL2 TAOK1 TAPBPL TBC1D22A TBC1D5 TBL3 TCIRG1 THAP7 THY1 TIE1 TM7SF3 TMBIM4 TMEM120B TMEM250 TMEM63A TNK2 TOB2 TOX TPGS2 TPI1 TPST2 TPT1 TRAPPC9 TRIOBP TRIP4 TRRAP TSPAN2 TSPAN31 TSPAN32 TTC13 TTC31 TTC38 TTI1 TTLL10 TXN2 TXNL4A UBB UBE2D4 UBE2I UBE3A UBQLN4 UBR4 UBXN4 UQCR11 USP4 USP47 USP5 VANGL1 VAPB VAV3 VPS11 VWA5A WDR3 XYLT2 YEATS2 YIPF2 YPEL1 YY1 ZBTB16 ZC3H7B ZMYM2 ZNF142 ZNF276 ZNF335 ZNF696
Column: Table_3.XLSX-Nakaya_et_al-Unnamed_1
Caption: human NK cell signatures derived from microarrays or RNA-Seq experiments in humans (Figure 2, **Supplementary Table 3**)  Click here for additional data file

Paper: PMC7201019
